Paper: PMC10348765
Gene lists read by software from the paper's tables and supplementary files (Rummagene). Names were converted to human gene symbols, whatever the organism studied; row order is not kept.

Column: jci-133-164397-s066.pdf-2-SOX2
Caption: Supplemental data
Genes (5): DMRT2 E2F7 GRHL3 SOX21 ZNF750

Column: jci-133-164397-s067.xlsx-Figure_3C-Unnamed_1
Caption: Supporting data values
Genes (10): DMRT2 E2F7 FOXE1 GRHL3 KLF5 SOX2 SOX21 TET3 TP63 ZNF750

Column: jci-133-164397-s067.xlsx-Supplemental_Figure_16-Unnamed_1
Caption: Supporting data values
Genes (9): CCL20 CCL26 CXCL1 CXCL2 CXCL5 CXCL6 CXCL8 IL1A IL1B
